Paper: PMC11314378
Source: Rummagene, which extracts columns of genes from supplementary tables. Genes are given as human symbols even where the study used another organism, and not in the table's order.

Column: molecules-29-03628.nxml-Table_3-Gene_Symbol
Genes (67): UBE2K ELMO2 SKIC2 NHP2 HPCA PRCP RPS24 APP TPM1 EPS15 ITGA2 VTA1 PLCB3 CTBP2 ALDH3A1 TUBA1A PAFAH1B2 COL1A1 SUB1 GSTM2 EIF1 LOXL2 SLC39A7 NDRG1 MMP1 TM9SF2 NDUFA10 THBS2 COL12A1 HMOX1 TPM2 LEPROT TAF15 SH3PXD2B MPST MT1X IKBKB TRA2B SYNCRIP TSG101 MT1H AKR1C1 EXOC5 HSPG2 AKR1B1 AEBP1 SLC35E1 DSP BCAR1 H2AC20 GAS6 CLINT1 SLC1A5 ANKMY1 TNC SOD2 COL1A2 METAP2 FHIP2A HLA-C KDELR1 P4HA2 H2AC25 MRPL15 RETSAT MAPRE2 ACTR1B
